Paper: PMC7899452 (part 3 of 4)
Gene lists read by software from the paper's tables and supplementary files (Rummagene). Names were converted to human gene symbols, whatever the organism studied; row order is not kept.

Column: media-4.xlsx-Goblet_Cells_all-Unnamed_6
Genes (1832): A4GALT, AARS1, ABCF1, ABHD2, ABLIM1, ACAA1, ACACA, ACADVL, ACBD3, ACLY, ACO2, ACOT13, ACOX1, ACSL1, ACSL3, ACTB, ACTG1, ACTN4, ACTR1A, ACTR1B, ACTR2, ACTR3, ADAM10, ADAM9, ADAR, ADD3, ADGRF1, ADGRG1, ADH1C, ADH7, ADI1, ADIPOR1, ADIPOR2, ADIRF, AGL, AGPAT3, AGR2, AGRN, AHCY, AHCYL1, AHR, AHSA1, AIP, AK2, AKR1A1, AKR1B10, AKR1C1, AKR1C2, AKR1C3, ALAD, ALAS1, ALCAM, ALDH1A1, ALDH1A3, ALDH2, ALDH3A1, ALDH3A2, ALDH3B1, ALDH3B2, ALDH9A1, ALG3, ALKBH5, ALKBH7, ALOX15, ALPL, AMD1, AMOTL2, ANAPC11, ANAPC13, ANAPC16, ANKRD17, ANKRD36C, ANP32A, ANP32B, ANPEP, ANTKMT, ANTXR1, ANXA1, ANXA11, ANXA2, ANXA4, ANXA5, ANXA7, AP1B1, AP1M2, AP2M1, AP2S1, AP3B1, AP3D1, APEH, APEX1, APLP2, APOL1, APOL6, APRT, AQP3, AQP5, ARCN1, ARF1, ARF3, ARF4, ARF6, ARFGEF3, ARFIP1, ARGLU1, ARHGAP1, ARHGAP35, ARHGDIA, ARHGDIB, ARID5B, ARL1, ARL4D, ARL6IP4, ARL6IP5, ARL8B, ARLN, ARPC1B, ARPC2, ARPC3, ARPC4, ARPC5, ARPC5L, ARRB2, ARSD, ASAH1, ASCC2, ASPH, ASRGL1, ASS1, ATF3, ATF4, ATF6, ATF7IP, ATG101, ATIC, ATOX1, ATP10B, ATP1A1, ATP1B1, ATP1B3, ATP2A2, ATP5F1A, ATP5F1B, ATP5F1C, ATP5F1E, ATP5IF1, ATP5MC1, ATP5MC2, ATP5MC3, ATP5ME, ATP5MF, ATP5MG, ATP5MJ, ATP5MK, ATP5PB, ATP5PD, ATP5PF, ATP5PO, ATP6AP1, ATP6AP2, ATP6V0B, ATP6V0E1, ATP6V1A, ATP6V1D, ATP6V1E1, ATP6V1F, ATP6V1G1, ATP8B1, ATP9A, ATRAID, ATXN10, ATXN7L3B, AUP1, AURKAIP1, AVPI1, AZGP1, AZIN1, B2M, B3GNT3, B4GALT1, B4GALT5, BACE2, BAD, BAG1, BAG3, BAG6, BAZ1B, BBX, BCAP31, BCAS1, BCCIP, BCL2L1, BCL2L15, BCR, BDH1, BHLHE40, BLTP2, BLVRB, BMP3, BNIP3L, BPIFB1, BRD2, BRI3, BRK1, BROX, BSG, BSPRY, BST2, BTF3, BTG1, BTN3A2, BUD31, C11orf58, C12orf57, C19orf33, C19orf53, C1QBP, C1orf116, C1orf122, C3, C6orf132, C6orf62, CA12, CAB39, CACFD1, CADPS2, CALM1, CALM2, CALM3, CALR, CALU, CAMK1D, CAND1, CANT1, CANX, CAP1, CAPN1, CAPN13, CAPN2, CAPN5, CAPNS1, CAPRIN1, CAPZA1, CAPZB, CARD19, CASP3, CASP4, CAST, CBR1, CBX5, CBX6, CCDC12, CCDC186, CCDC47, CCDC6, CCDC69, CCDC80, CCN1, CCND1, CCNI, CCNO, CCPG1, CCT2, CCT3, CCT4, CCT5, CCT6A, CCT7, CCT8, CD151, CD164, CD24, CD2AP, CD36, CD46, CD47, CD55, CD59, CD63, CD74, CD81, CD82, CD9, CDC37, CDC42, CDC42BPA, CDC50A, CDC50B, CDCP1, CDH1, CDK10, CDK2AP2, CDKN1A, CDS1, CEACAM5, CEACAM6, CEBPD, CENPX, CERS6, CERT1, CFB, CFDP1, CFH, CFL1, CHCHD1, CHCHD10, CHCHD2, CHD3, CHD4, CHL1, CHMP1A, CHMP1B, CHMP2A, CHMP3, CHMP4B, CHMP5, CHP1, CHP2, CHST6, CHTOP, CHURC1, CIAO2B, CIB1, CIRBP, CISD3, CKAP4, CLCN3, CLDN4, CLDN7, CLIC1, CLIC6, CLINT1, CLSTN1, CLTA, CLTB, CLTC, CMAS, CMPK1, CMTM6, CNBP, CNDP2, CNIH4, CNN2, CNN3, CNOT1, CNP, CNPY3, COA3, COMT, COPA, COPB1, COPB2, COPE, COPG1, COPS6, COPS9, COPZ1, COQ4, COQ9, CORO2A, COX14, COX4I1, COX5A, COX5B, COX6A1, COX6B1, COX6C, COX7A2, COX7B, COX7C, COX8A, COXFA4, CPD, CPNE3, CPPED1, CRACR2B, CRCP, CREB3, CREB3L1, CREB3L2, CRELD2, CRK, CRYBG1, CRYM, CSDE1, CSNK1A1, CSRP1, CST3, CSTA, CSTB, CTBP2, CTCF, CTDSPL, CTNNA1, CTNNBIP1, CTNND1, CTR9, CTSA, CTSB, CTSC, CTSD, CTSH, CTSS, CTTN, CUTA, CWC15, CXADR, CXCL1, CXCL16, CXCL17, CXXC5, CYB561, CYB5A, CYB5R3, CYBA, CYC1, CYCS, CYP1B1, CYP2A13, CYP2F1, CYP2J2, CYP4B1, CYP4X1, DAD1, DAP, DAP3, DAZAP2, DBI, DBNL, DCAF7, DCTN2, DCTPP1, DCXR, DDB1, DDIT4, DDOST, DDR1, DDRGK1, DDX1, DDX17, DDX21, DDX24, DDX49, DDX5, DDX6, DEDD2, DEGS2, DENR, DFFA, DGCR2, DHCR24, DHCR7, DHRS3, DHRS9, DHX29, DHX9, DIAPH1, DLG3, DMAC1, DNAJA1, DNAJA4, DNAJB1, DNAJB2, DNAJC1, DNAJC10, DNAJC15, DNAJC21, DNAJC3, DNAJC8, DNPH1, DNTTIP2, DPM3, DSG2, DSP, DSTN, DTX2, DTX3L, DTX4, DUOX2, DUOXA2, DUS1L, DUSP1, DUSP23, DUSP3, DUSP6, DUT, DYNC1H1, DYNLL1, DYNLL2, DYNLRB1, DYNLT1, EBAG9, EBNA1BP2, EBP, ECE1, ECH1, ECHDC1, ECHS1, ECI1, ECPAS, EDEM3, EDF1, EEF1B2, EEF1D, EEF2, EFCAB14, EFEMP1, EFHD2, EGR1, EHF, EI24, EID1, EIF1, EIF2A, EIF2AK1, EIF2AK2, EIF2S1, EIF2S2, EIF3A, EIF3B, EIF3D, EIF3G, EIF3H, EIF3I, EIF3J, EIF3K, EIF3L, EIF3M, EIF4A2, EIF4B, EIF4E2, EIF4EBP2, EIF4G1, EIF4G2, EIF4G3, EIF4H, EIF5, EIF5A, EIF5B, EIF6, ELF1, ELF3, ELL2, ELOA, ELOB, ELOF1, ELOVL5, EMC10, EMC3, EMC4, EMC6, EMC7, EMP2, ENC1, ENO1, ENSA, ENTPD4, EPAS1, EPB41L1, EPHA2, EPHX1, EPN3, EPRS1, EPS8L1, EPS8L2, ERBB2, ERG28, ERGIC3, ERH, ERICH5, ERLEC1, ERLIN1, ERLIN2, ERMP1, ERN2, ERO1A, ERP29, ESRP1, ESRRA, ETF1, ETFB, EXPH5, EYA2, EZR, F11R, F3, FAM107B, FAM114A1, FAM120A, FAM120AOS, FAM174C, FAM32A, FAM3D, FARSA, FASN, FAT1, FAU, FBL, FBLN1, FBP1, FBXO34, FBXW5, FCGBP, FDFT1, FDPS, FHL2, FIBP, FIS1, FKBP1A, FKBP2, FKBP3, FKBP4, FLII, FLNB, FLOT1, FNDC3B, FOS, FOSB, FOXA1, FTH1, FTL, FUCA1, FUCA2, FUT2, FUT3, FUT6, FXYD3, FYCO1, G3BP1, G3BP2, G6PD, GAA, GABARAPL2, GABRP, GADD45B, GADD45GIP1, GALE, GALNT1, GALNT3, GALNT7, GAPDH, GBP3, GCHFR, GCNT3, GDE1, GDF15, GDI2, GDPD3, GFPT1, GFUS, GGCT, GGNBP2, GGT6, GHITM, GIPC1, GLG1, GLRX, GLTP, GLUD1, GLUL, GM2A, GMDS, GMPPB, GNA11, GNA15, GNAI1, GNAQ, GNAS, GNB1, GNB2, GNE, GNG12, GNG5, GNPNAT1, GNS, GOLGA2, GOLGA3, GOLGA4, GOLGA7, GOLGB1, GOLM1, GOLPH3, GOLPH3L, GORASP2, GOT2, GPAA1, GPD1L, GPI, GPRC5A, GPRC5C, GPS1, GPT2, GPX2, GPX4, GRB2, GRHPR, GRN, GSN, GSPT1, GSR, GSS, GSTA1, GSTK1, GSTP1, GTF2A2, GTF2F1, GTF3A, GUK1, H2AC6, H2AJ, H2AZ1, H3-3B, H6PD, HACD3, HACL2, HADHA, HADHB, HAX1, HDAC1, HDAC2, HDGF, HDLBP, HEBP2, HECTD1, HERC6, HERPUD1, HES1, HIGD2A, HINT1, HINT2, HK1, HLA-A, HLA-B, HLA-C, HLA-DMA, HLA-DPA1, HLA-DRA, HLA-DRB1, HLA-DRB5, HLA-E, HLA-F, HLA-G, HM13, HMGA1, HMGN1, HMGN3, HMOX2, HNRNPA2B1, HNRNPAB, HNRNPC, HNRNPF, HNRNPH3, HNRNPK, HNRNPM, HNRNPR, HNRNPU, HNRNPUL1, HOMER2, HOOK1, HP1BP3, HPGD, HS3ST1, HSBP1, HSBP1L1, HSD17B10, HSD17B4, HSP90AA1, HSP90AB1, HSP90B1, HSPA1A, HSPA1B, HSPA4, HSPA5, HSPA6, HSPA8, HSPA9, HSPB1, HSPD1, HSPE1, HSPH1, HTATIP2, HTATSF1, HUWE1, HYOU1, IBTK, ICMT, ID1, ID2, IDE, IDH1, IDH2, IDI1, IER2, IFI16, IFI27, IFI44L, IFI6, IFIH1, IFITM1, IFITM2, IFITM3, IFNAR1, IK, IL13RA1, IL1RN, IL6ST, ILF2, ILRUN, IMMT, IMP3, INSIG1, IP6K2, IPO7, IQGAP1, IQGAP2, IRAK1, IRAK3, IRF1, IRF2BP2, IRF7, ISCU, ISG15, ITGB1, ITM2B, ITPKC, JAK1, JPT1, JPT2, JTB, JUN, JUNB, JUND, JUP, KARS1, KCNE3, KDELR1, KDELR2, KDM5B, KHDRBS1, KIAA0319L, KIAA0513, KIAA1191, KIF13B, KIF1C, KIF21A, KIF5B, KLF3, KLF4, KLF5, KLF6, KPNA6, KPNB1, KRT10, KRT13, KRT18, KRT19, KRT23, KRT24, KRT4, KRT6A, KRT7, KRT8, KTN1, LAMB2, LAMP1, LAMP2, LAMTOR1, LAMTOR4, LAMTOR5, LAP3, LAPTM4A, LAPTM4B, LARP1, LARP4B, LARP7, LARS1, LASP1, LCN2, LDAF1, LDHA, LDHB, LDLR, LGALS3, LGALS3BP, LGALS8, LGALS9, LGI1, LIMA1, LIMK2, LIPH, LITAF, LLGL2, LMAN1, LMAN2, LMNA, LMO4, LMO7, LONP2, LPCAT3, LPP, LRATD1, LRG1, LRP10, LRP11, LRPAP1, LRRC59, LRRC8A, LSG1, LSM3, LSM4, LSM7, LTAP1, LY6D, LY6E, LYN, LYNX1, LYPD2, LYPD6B, MACC1, MACROH2A1, MAFF, MAGED1, MAGED2, MAGT1, MAL2, MAN1A2, MANF, MAOA, MAP2K2, MAPK13, MAPKAP1, MAPRE1, MARCKS, MATR3, MBOAT2, MCL1, MCRIP2, MCU, MDH1, MDH2, MDK, MDM2, ME1, MEA1, MECOM, MED8, MESD, MESP1, METAP2, METRNL, METTL9, MFN2, MFSD1, MGAT1, MGLL, MGST1, MGST2, MIA3, MICOS13, MID1IP1, MIEN1, MIMS2, MISP, MKNK2, MKRN1, MLEC, MLF2, MLPH, MMAB, MMADHC, MON1B, MORF4L1, MORF4L2, MPC1, MPC2, MPST, MPV17L, MPZL1, MPZL2, MRFAP1, MSLN, MSMB, MSMO1, MT2A, MTCH1, MTCH2, MTDH, MTIF3, MTPN, MTURN, MUC1, MUC16, MUC20, MUC21, MUC4, MVD, MVP, MX1, MXD4, MYDGF, MYH14, MYH9, MYL12A, MYL12B, MYL6, MYO1B, MYO1C, MYO5B, MZT2B, NAA20, NAA38, NAA50, NACA, NAGK, NANS, NAP1L4, NAPRT, NARS1, NAV1, NAXE, NCCRP1, NCOA4, NDFIP1, NDRG2, NDUFA1, NDUFA12, NDUFA13, NDUFA2, NDUFA6, NDUFA8, NDUFAB1, NDUFB1, NDUFB10, NDUFB11, NDUFB2, NDUFB3, NDUFB4, NDUFB5, NDUFB6, NDUFB7, NDUFB8, NDUFB9, NDUFC1, NDUFS1, NDUFS2, NDUFS3, NDUFS5, NDUFS6, NDUFS7, NDUFS8, NDUFV1, NDUFV2, NEBL, NECTIN2, NEDD4L, NEDD8, NENF, NFAT5, NFE2L1, NFE2L2, NFIA, NFKBIA, NHERF1, NHP2, NHSL3, NIBAN1, NIBAN2, NIPAL2, NIPAL3, NIPSNAP1, NME1, NME3, NMRAL1, NOL7, NOLC1, NONO, NOP10, NOSIP, NPC2, NPDC1, NPM1, NQO1, NR2F2, NR2F6, NRDC, NSD3, NSF, NSFL1C, NT5C2, NUCB1, NUCB2, NUCKS1, NUCLEOLIN, NUDC, NUDT5, NUDT8, NUP50, OAS1, OAS2, OAS3, OAT, OAZ1, OCIAD1, OPTN, ORMDL2, OS9, OSBP, OST4, OTUB1, P4HB, PA2G4, PABPC1, PABPC4, PADI1, PAFAH1B1, PAFAH1B3, PAM, PAPOLA, PAPSS1, PAQR4, PARK7, PARP1, PARP14, PARP9, PCBP1, PCDH1, PCYOX1, PDAP1, PDCD4, PDCD6, PDCD6IP, PDHA1, PDHB, PDIA3, PDIA4, PDIA6, PDLIM1, PDLIM5, PDXK, PDZK1IP1, PEA15, PEBP1, PERP, PFDN5, PFKP, PFN1, PGD, PGK1, PGLS, PGRMC1, PHACTR4, PHB1, PHB2, PHPT1, PI3, PIGR, PIGT, PIK3R3, PITX1, PJA2, PKM, PLAAT4, PLAC8, PLEKHB2, PLEKHJ1, PLEKHS1, PLIN3, PLPBP, PLPP1, PLPP2, PLPP5, PLSCR1, PLXNB2, PMVK, PNKD, POLDIP2, POLR2E, POLR2F, POLR2I, POLR2K, POLR2L, POMP, PON2, POR, PPA1, PPCS, PPDPF, PPIB, PPIC, PPL, PPM1G, PPM1K, PPM1L, PPP1CA, PPP1CB, PPP1CC, PPP1R11, PPP1R15A, PPP1R7, PPP2CA, PPP2R2A, PPT1, PQBP1, PRDX1, PRDX2, PRDX3, PRDX4, PRDX5, PRDX6, PREB, PRELID1, PRKAR1A, PRKAR2A, PRKAR2B, PRMT2, PROM2, PRPF38B, PRPF40A, PRPF6, PRR15, PRRC1, PRRC2B, PRRC2C, PRSS23, PRSS8, PSAP, PSCA, PSENEN, PSMA1, PSMA3, PSMA4, PSMA5, PSMA7, PSMB1, PSMB2, PSMB3, PSMB4, PSMB5, PSMB6, PSMB7, PSMB8, PSMB9, PSMC2, PSMC3, PSMC4, PSMC5, PSMD1, PSMD11, PSMD13, PSMD14, PSMD2, PSMD3, PSMD4, PSMD7, PSMD8, PSME1, PSME2, PSME3, PTAFR, PTBP1, PTBP3, PTGES, PTGES3, PTGR1, PTMA, PTOV1, PTP4A1, PTP4A2, PTPN13, PTPRF, PTPRU, PTTG1IP, PUF60, PYGB, PYGL, PYURF, QSOX1, RAB10, RAB11A, RAB11FIP1, RAB14, RAB1A, RAB1B, RAB25, RAB27B, RAB2A, RAB37, RAB3D, RAB5A, RAB5B, RAB5IF, RAB7A, RAB8A, RABAC1, RABGAP1L, RABL6, RAC1, RACK1, RAD21, RAD23A, RAD23B, RAI14, RALBP1, RALY, RAN, RARRES1, RASSF7, RBBP9, RBCK1, RBM47, RBM8A, RBX1, RCC2, RDH10, RDH11, RDX, REEP5, RER1, RETSAT, REX1BD, REXO2, RGL2, RHBDL2, RHOA, RHOC, RHOV, RIMS1, RMDN3, RNASE1, RND3, RNF10, RNF114, RNF145, RNF181, RNF187, RNF20, RNF5, RNF7, RNH1, RNPEP, RNPEPL1, ROMO1, RPN1, RPN2, RRAGD, RRBP1, RSL1D1, RSRP1, RSU1, RTF2, RTN3, RTN4, RTRAF, RXRA, S100A10, S100A11, S100A13, S100A14, S100A16, S100A4, S100A6, S100A8, S100A9, S100P, SAA1, SAA2, SACK1A, SACK1D, SACK1E, SAMD9, SAMHD1, SAP18, SAR1A, SAR1B, SARAF, SASH1, SCAF11, SCAMP2, SCAMP3, SCAND1, SCAP, SCARB2, SCD, SCEL, SCGB1A1, SCGB3A1, SCIN, SCNN1A, SCO2, SCP2, SCPEP1, SCRIB, SCYL1, SDC1, SDC4, SDF2L1, SDF4, SDHB, SDR16C5, SEC11A, SEC11C, SEC13, SEC23B, SEC24C, SEC24D, SEC31A, SEC61A1, SEC61B, SEC62, SEC63, SECISBP2L, SEL1L3, SELENBP1, SELENOF, SELENOH, SELENOK, SELENOS, SELENOW, SEPHS2, SERBP1, SERF2, SERINC1, SERINC2, SERINC3, SERP1, SERPINB1, SERPINB3, SERPINB6, SERPINF1, SERTAD1, SET, SF3B1, SF3B2, SF3B5, SFN, SGK1, SGPL1, SGPP2, SH2D4A, SH3BGRL3, SH3GLB1, SH3PXD2A, SHISA5, SIVA1, SIX3, SKP1, SLC12A2, SLC15A2, SLC16A3, SLC16A7, SLC16A9, SLC1A5, SLC25A1, SLC25A11, SLC25A3, SLC25A39, SLC25A5, SLC25A6, SLC27A2, SLC2A1, SLC31A1, SLC35A4, SLC35C1, SLC35E1, SLC38A10, SLC39A11, SLC39A7, SLC3A2, SLC40A1, SLC44A2, SLC44A4, SLC4A4, SLC50A1, SLC52A2, SLC66A2, SLC6A14, SLFN5, SLIRP, SLK, SLPI, SMAGP, SMARCA4, SMARCA5, SMARCC1, SMARCD2, SMC1A, SMC4, SMDT1, SMG7, SMIM14, SMIM22, SND1, SNF8, SNRPC, SNRPD2, SNRPD3, SNU13, SNX17, SNX3, SOCS3, SOD1, SON, SORD, SOX2, SOX4, SP1, SPAG7, SPATS2L, SPCS1, SPCS3, SPDEF, SPG21, SPINK5, SPINT1, SPINT2, SPRR3, SPTBN1, SPTLC2, SPTY2D1, SQSTM1, SRD5A3, SREBF1, SREBF2, SRI, SRP14, SRP54, SRP72, SRPRA, SRPRB, SRSF3, SRSF7, SSB, SSBP1, SSNA1, SSR1, SSR2, SSR3, SSR4, SSRP1, SSU72, ST14, ST6GAL1, ST6GALNAC1, STARD10, STARD7, STAT1, STAT3, STATH, STAU1, STEAP4, STIM2, STIP1, STK24, STK39, STOM, STOML2, STS, STT3A, STT3B, STUB1, STX10, SUCLG1, SUMF2, SUMO2, SUN2, SURF1, SURF4, SYAP1, SYNCRIP, SYNGR1, SYNGR2, SYNJ2BP, SYPL1, SYT8, SYTL1, SZRD1, TACC2, TACSTD2, TAF10, TAF15, TAF7, TAGLN2, TALDO1, TAP1, TAPBP, TAX1BP1, TBC1D5, TBC1D9B, TBL1XR1, TC2N, TCEA3, TCF25, TCIRG1, TCP1, TCTA, TERF2IP, TES, TEX264, TFCP2L1, TFG, TGOLN2, THEM6, THRAP3, TIMM13, TIMM17B, TIMM8B, TIMMDC1, TJP3, TKT, TLE5, TLN1, TM7SF2, TM7SF3, TM9SF2, TM9SF3, TMBIM1, TMBIM4, TMBIM6, TMC4, TMC5, TMCO1, TMCO4, TMED1, TMED10, TMED2, TMED3, TMED9, TMEM123, TMEM125, TMEM141, TMEM147, TMEM160, TMEM165, TMEM167A, TMEM179B, TMEM205, TMEM208, TMEM219, TMEM258, TMEM259, TMEM263, TMEM33, TMEM50A, TMEM50B, TMEM54, TMEM59, TMEM87A, TMEM9B, TMF1, TMOD3, TMPRSS4, TMSB10, TMSB4X, TMT1A, TMX2, TMX4, TNFAIP2, TNFAIP3, TNFRSF21, TNFSF10, TNIP1, TOB2, TOMM20, TOMM7, TOMM70, TOP1, TOX4, TP53I11, TP53I3, TPD52L1, TPI1, TPM3, TPM4, TPRG1L, TPT1, TRA2B, TRAM1, TRIM14, TRIM16, TRIM2, TRIM25, TRIM26, TRIM29, TRIM44, TRIM56, TRIM8, TRIOBP, TRIP11, TRIP12, TRIP6, TRIR, TRMT112, TRNP1, TRPM4, TSC22D1, TSLIG3A, TSPAN1, TSPAN13, TSPAN14, TSPAN3, TSPAN6, TSPO, TSPYL1, TSR3, TST, TSTD1, TTC1, TTC3, TTC9, TUBA1B, TUBA1C, TUBA4A, TUBB, TUBB2A, TUBB4B, TUFM, TXN, TXN2, TXNDC17, TXNIP, TXNL1, TXNL4A, TYMP, UAP1, UBA1, UBA52, UBA7, UBB, UBC, UBE2D2, UBE2D3, UBE2H, UBE2J1, UBE2K, UBE2L3, UBE2L6, UBE2N, UBE2Q1, UBE2R2, UBE4A, UBL5, UBQLN1, UBXN1, UBXN4, UBXN6, UFC1, UGCG, UGP2, UGT2A1, UHMK1, UNC93B1, UPF1, UQCC2, UQCC3, UQCR10, UQCR11, UQCRB, UQCRC1, UQCRC2, UQCRH, UQCRQ, UROS, USO1, USP22, UTP14C, UXT, VAMP3, VAMP5, VAMP8, VAPA, VCL, VCP, VDAC1, VGLL1, VGLL4, VILL, VMO1, VPS25, VPS28, VPS35, VPS37B, VSIG2, VSIR, VTI1B, VWA1, VWA5A, WARS1, WASF2, WASL, WDR1, WDR13, WDR83OS, WFDC2, WIPF2, WNK1, WNT7B, XAF1, XBP1, XIAP, XPO1, XRCC5, XRCC6, YBX1, YBX3, YIF1A, YIPF3, YIPF5, YIPF6, YME1L1, YWHAB, YWHAE, YWHAG, YWHAZ, YY1, ZBTB38, ZBTB7C, ZC3H13, ZC3H15, ZCRB1, ZDHHC3, ZDHHC5, ZFP36, ZFR, ZKSCAN1, ZMAT2, ZMPSTE24, ZMYND8, ZNF106, ZNF185, ZNF652, ZNFX1, ZNHIT1

Column: media-4.xlsx-Ionocytes-Unnamed_6
Genes (41): ABR, AHNAK, AKAP13, AKAP9, ATP2A3, BRWD1, CENPC, CHD2, CHD4, CHD6, DCDC2, DGKI, DST, GNAS, GOLGB1, GOLM1, HIPK2, IFI27, KMT2C, LAMA4, LUC7L3, MTSS1, MUC16, NKTR, NUMA1, OBSCN, PATJ, PSD3, PTPN21, RABL6, RARRES2, RBM5, SCIN, SLC29A1, SRRM2, SYNE2, TACC2, TCERG1, TCF25, TFCP2L1, VPS13C

Column: media-4.xlsx-Macrophages_all-Unnamed_6
Genes (17): AOAH, ATG16L2, BEST1, CAPS, CD63, CLEC10A, CSF3R, CTSL, FCER1G, FTH1, FTL, JAML, LRRK2, PLIN2, SERF2, SIRAL2, SRGN

Column: media-4.xlsx-Secretory_Cells_all-Unnamed_6
Genes (11): ABCA13, ALDH1A3, ALDH3A1, IFI6, MSMB, MUC4, RIMS1, SPRR3, TNFAIP2, TPT1, UPK1B

Column: media-4.xlsx-Squamous_Cells_all-Unnamed_6
Genes (93): ABCA13, AGR2, AHNAK, AKAP9, AKR1B1, ANKLE2, APP, AQP3, ARHGAP5, ARHGEF12, ATP1B1, ATP1B3, B3GALT5, BAMBI, BEST1, C3, CCNG2, CEACAM5, CNN3, COXFA4L3, CPEB4, CRIM1, CXCL17, DAP, DDX3X, DHX32, DSG2, EEIG1, EHD1, FAM107B, FCGBP, FTL, GAN, GDE1, GLS, GLUL, GNE, GSPT1, H2AZ1, HECA, IDO1, IFI27, IFI6, IFRD1, ISG15, KATNBL1, KDM5B, KRT16, LCN2, LDHA, LRATD2, LRRFIP1, MAPKAPK2, MTPN, NIPAL3, PARD6B, PDZK1IP1, PHACTR2, PHACTR4, PKM, PPP1R15B, PRRG4, PRSS3, RALA, RANBP9, RNF19A, RPTN, S100A4, S100A8, S100A9, SAA1, SAA2, SERF2, SLC38A2, SLC5A3, SPTAN1, TIMP3, TMEM160, TMSB10, TOB1, TP53INP1, TRIM2, TSPAN1, TXNIP, TYMP, UBL3, USP38, VEGFA, VMO1, VWF, WDR26, YOD1, ZBTB38

Column: media-4.xlsx-T_Cells_all-Unnamed_6
Genes (30): AHNAK, ANXA1, ARHGEF1, CYFIP2, DDX3X, DNAJB1, DYNC1H1, FLNA, HERC1, HLA-E, HSP90AA1, HSPA1A, HSPA1B, HSPH1, HUWE1, ITGAL, ITGB2, MACF1, MYCBP2, NACA, NLRC5, RNF213, SLA, SNRNP200, SPN, SPTAN1, SRRM2, SUN2, SYNE1, TXNIP

Column: media-4.xlsx-AZGP1_high_Goblet_Cells-Unnamed_6
Genes (253): A4GALT, ACSL3, ADH1C, AGR2, AKR1A1, ALDH3A1, ALDH3A2, ANXA2, AQP5, ARF1, ARL1, ASCC2, ASRGL1, ASS1, ATP1A1, ATP1B1, ATP5F1A, ATP5F1B, ATP5F1E, ATP5MC2, ATP5ME, B4GALT5, BAG1, BLVRB, C3, CALM2, CALR, CANX, CAPN1, CAPN13, CAPNS1, CCDC69, CCDC80, CCNI, CD24, CD36, CD74, CDC42, CDK2AP2, CFL1, CHL1, CNDP2, COMT, COX5B, COX6B1, COX7A2, COX7B, COX7C, COX8A, COXFA4, CPD, CREB3L1, CREB3L2, CST3, CSTB, CTSB, CTSD, CUTA, CXCL17, CYP1B1, CYP2F1, CYP4B1, DBI, DCXR, DEGS2, DHCR24, DTX4, DYNLL1, ECH1, ECHS1, EDF1, EEF2, EIF4A2, EIF4G1, EIF4G2, ENO1, ENSA, EPAS1, EPRS1, ERP29, F3, FAM107B, FAM3D, FAU, FBP1, FDFT1, FDPS, FLNB, FOS, FOSB, FUT2, FXYD3, GABRP, GALNT7, GAPDH, GDI2, GFUS, GLG1, GLUL, GOLGA4, GOLGB1, GOLM1, GPX2, GRN, GSTA1, GSTK1, GSTP1, GUK1, H3-3B, HDLBP, HINT1, HLA-A, HLA-B, HLA-C, HLA-DRB5, HLA-E, HNRNPC, HSP90AA1, HSP90AB1, HSP90B1, HSPA1A, HSPA1B, HSPA5, HSPA8, HSPB1, HSPH1, IFI27, IFI6, IFITM2, IFITM3, JTB, JUN, JUND, KCNE3, KIF5B, KRT18, KRT19, KRT7, KRT8, KTN1, LDLR, LGALS3BP, LY6E, LYPD2, MDH2, MLEC, MSLN, MSMB, MX1, NANS, NCOA4, NDUFA6, NDUFB10, NDUFB2, NDUFB7, NDUFS5, NDUFS7, NHERF1, NIBAN1, NQO1, NR2F6, NUCB2, NUCKS1, NUCLEOLIN, OAZ1, OST4, P4HB, PABPC1, PDIA3, PDIA6, PERP, PGK1, PIK3R3, PKM, PLEKHS1, PPDPF, PPIB, PRDX5, PRSS23, PSAP, PSCA, PTPRF, RAB10, RAB25, RACK1, RARRES1, RBM47, RNH1, RPN2, S100A6, S100A8, S100A9, S100P, SARAF, SCAMP2, SCD, SDC1, SEC61A1, SEL1L3, SELENBP1, SERF2, SERP1, SERPINB3, SLC15A2, SLC25A5, SMDT1, SNRPD2, SORD, SOX2, SREBF1, SRI, SSR1, SSR4, ST6GAL1, ST6GALNAC1, STARD10, STEAP4, SYNGR2, TAGLN2, TCEA3, TKT, TMBIM6, TMED9, TMPRSS4, TMSB10, TOP1, TPI1, TRIM31, TSPAN1, TSPAN13, TSPO, TTC3, TUBA1B, TUBB, TUBB4B, TUFM, TXNIP, UBA1, UBA52, UBB, UBC, UBXN4, UPF1, UQCR10, UQCR11, UQCRH, UQCRQ, VAMP8, VMO1, XAF1, XBP1, YBX1, YWHAB

Column: media-4.xlsx-AZGP1_SCGB3A1_LTF_high_Goblet-Unnamed_6
Genes (8): CALR, HLA-A, HLA-DRB5, IFI27, IFI6, PLAAT4, SAA1, SCD

Column: media-4.xlsx-BEST4_high_Cilia_high_Ciliated-Unnamed_6
Genes (25): ABCA13, ADGRF1, ADH7, ALDH1A1, ALDH3A1, BTNL9, CFAP70, CHST9, CP, DPY30, ETV6, GSTA1, GSTA2, HLA-F, PIGR, PLAC8, PRDX1, PROM1, SCO2, TBC1D8, TNFAIP2, TSPAN19, TXN, WDR27, WDR6

Column: media-4.xlsx-BPIFA1_high_Secretory_Cells-Unnamed_6
Genes (11): ABCA13, ARG2, GNAS, GPRC5C, LCN2, PLEKHS1, SAT1, SLC25A3, SLPI, TPT1, WFDC2

Column: media-4.xlsx-Cilia_high_Ciliated_Cells-Unnamed_6
Genes (12): ABCA13, CD74, DNAH5, GSTA2, HLA-A, HLA-B, HLA-C, HSPH1, IFI27, IFI6, SFPQ, TBC1D8

Column: media-4.xlsx-Early_Resp_FOXJ1_high_Ciliated-Unnamed_6
Genes (232): ABHD2, ADH1C, AHNAK, AHNAK2, ALDH3A2, ANXA3, ANXA4, APBB1, APOD, ARSD, ATP6V1D, BAG3, BAIAP3, BCO2, BHLHE40, BPIFB1, C3, CALR, CAPN2, CCDC24, CCDC33, CCDC80, CCN1, CCNL1, CD200R1L, CD74, CD99, CDHR3, CDKN1A, CDKN2AIP, CEP126, CFAP126, CFAP144, CFAP263, CFAP276, CFAP36, CFAP45, CFAP53, CFD, CKB, CLCN3, CLU, CLXN, CNPY3, COBL, CRLF1, CROCC2, CTSD, CYP4B1, DDX3Y, DEDD2, DHCR24, DNAJA4, DNAJB1, DNAJB2, DSG2, DYNLL1, DYNLRB2, ENKUR, ENPP5, ERBB4, ERP29, FABP6, FANK1, FAU, FHAD1, FKBP5, FLNB, FTL, GADD45B, GCLC, GSTA2, HLA-A, HLA-B, HLA-C, HLA-E, HLA-F, HMGB2, HMGCR, HOMER2, HP1BP3, HSPA8, HSPB1, HSPH1, ICAM1, ID1, ID2, ID3, ID4, IDI1, IER5, IFI27, IFI6, IFITM3, IFT140, IL33, INHBB, INSIG1, IQGAP2, JUN, KCNE3, KIAA1671, KIAA2012, KLF10, KRT18, KRT19, KRT7, KTN1, LBH, LCN2, LDLR, LDLRAD1, LGALS3BP, LPIN1, LPIN2, LRP11, LRPAP1, LRRC10B, MAFF, MAPK8IP1, METRN, METTL27, MGLL, MLEC, MPC2, MS4A8, MT2A, MTCH1, MTSS1, MUC15, MUC16, NBL1, NELL2, NFE2L1, NFIC, NFKBIA, NIBAN1, NOL6, NWD1, OAZ1, ODAD3, OGA, OSBPL6, P4HA2, PABPC1, PAQR8, PBXIP1, PDE4DIP, PDK4, PFKFB3, PIM3, PKIB, POLR2I, PPDPF, PPIL6, PPL, PPP1CB, PPP3CA, PRKX, PROM1, PRPF38B, PSAP, PSCA, PTP4A1, QSOX1, RAB11FIP1, RALGAPA2, RBM3, RHOB, RHOU, RIBC1, RIBC2, RNF145, RSPH1, RSRP1, RTN3, S100A8, S100A9, S100P, SAA1, SANBR, SCGB2A1, SCNN1A, SCO2, SELENOP, SGK1, SHROOM3, SLC23A1, SLC25A36, SLC43A2, SLC44A4, SLC66A2, SLC6A8, SLPI, SMC1A, SOCS3, SORD, SPON2, SPR, SPTLC2, SQLE, SRD5A2, SRPX2, ST6GAL1, SUMF2, SUN1, TBC1D8, TEKT1, TFCP2L1, TFF3, TM7SF3, TMEM50B, TMSB10, TMT1A, TNFAIP2, TNFSF10, TOB2, TPPP3, TRIB1, TSC22D3, TUBA4B, TXNIP, UBA1, VILL, VSTM2L, WEE1, WFDC2, XAF1, XBP1, YBX3, ZBTB16, ZBTB7A

Column: media-4.xlsx-FOXJ1_high_Ciliated_Cells-Unnamed_6
Genes (153): ACACA, AHNAK2, APBB1, ARL3, ATP2A2, BAIAP3, CALM1, CAPS, CC2D2A, CCDC180, CCDC80, CCT3, CD74, CDHR3, CDKN1A, CEP126, CFAP126, CFAP144, CFAP263, CFAP276, CFAP36, CFAP45, CFAP53, CIMIP1, CKB, CLXN, COBL, CP, CYB561, CYP4B1, DHCR24, DNAAF11, DNAJA1, DNAJA4, DNAJB1, DNAJB2, DRC1, DRC10, DYNLL1, DZIP3, ENKUR, ENPP5, ERG28, ERP29, FAM216B, FHAD1, FKBP5, FTH1, GON7, GSTA2, HDLBP, HLA-A, HLA-B, HLA-C, HLA-E, HLA-F, HOMER2, HSP90AA1, HSP90AB1, HSP90B1, HSPA8, HSPBP1, HSPD1, HSPH1, IFI27, IFI6, IFITM3, IFT22, IGFBP5, IGFBP7, IL5RA, IPO11, JPT2, KIF21A, KRT18, KRT19, LCN2, LDLR, LDLRAD1, LRP11, LRRC10B, MAP1A, MAP6, MAPK8IP1, MGAT5, MGLL, MORN5, MPV17L, MS4A8, MSMO1, MUC15, MUC16, NELL2, NFE2L1, NUDC, NWD1, OAZ1, OSBPL6, P4HTM, PBXIP1, PIERCE1, PIGR, POLR2I, PPIL6, PROM1, PSAP, PSCA, PTGES3, PTPRT, RAB36, RBM3, RETREG1, RIBC2, RSPH1, RSPH3, S100P, SAA2, SAMHD1, SARAF, SAT1, SCGB2A1, SCO2, SEC14L3, SERF2, SLPI, SOD1, SPATA18, SPATS2L, SPTLC2, SQLE, TBC1D8, TCTN1, TEKT1, TIPE1, TMC5, TMSB10, TMT1A, TMX4, TNFAIP2, TPPP3, TSPAN1, TUBA1A, TUBB4B, TXLNB, UBE2H, UCHL1, UFC1, UGT2A1, UPF1, VWA3B, WFDC2, ZMYND10, ZNF106

Column: media-4.xlsx-MUC5AC_high_Goblet_Cells-Unnamed_6
Genes (13): ALDH3A1, BPIFA1, CD63, CEACAM5, CP, CYP1B1, ETV6, IFI27, LGALS3, SCGB1A1, TNFAIP2, TPT1, XAF1

Column: media-4.xlsx-Interferon_Responsive_Ciliated-Unnamed_6
Genes (6): HLA-A, IFI27, IFI6, POLR2I, SCGB1A1, TBC1D8

Column: media-4.xlsx-ITGAX_high_Macrophages-Unnamed_6
Genes (43): ADGRE5, AHNAK, AKAP13, AOAH, ARHGAP4, ATG16L2, BEST1, CAPS, CCDC88B, CD63, CD74, CLEC10A, CPSF1, CSF3R, FGD2, FRY, FTH1, FTL, HERC1, HLA-DMB, HLA-DPA1, HLA-DPB1, HLA-DQA1, HLA-DRB1, ITGA4, JAK2, JAML, LRRK2, LYST, MS4A6A, MYCBP2, NLRP1, NOP53, PLCB2, RNF213, SAMHD1, SETX, SIRAL2, SRRM2, TNK2, TRIM44, USP15, UTRN

Column: media-4.xlsx-SCGB1A1_high_Goblet_Cells-Unnamed_6
Genes (5): CYP4B1, IFI27, RIMS1, S100P, XAF1

Column: media-4.xlsx-SPRR2D_high_Squamous_Cells-Unnamed_6
Genes (13): BEST1, ELOB, FTH1, FTL, LCN2, PDZK1IP1, PRSS3, PSCA, RNF222, SAA1, SOX15, TMEM160, TPRG1

Column: media-4.xlsx-CCL5_high_Squamous_Cells-Unnamed_6
Genes (29): AGR2, ANXA1, B2M, COXFA4L3, GLUL, HLA-A, HLA-B, IFI27, IFI6, KRT19, KRT24, KRT7, LCN2, LGALS3, MUC1, PSCA, S100A8, S100A9, S100P, SAA1, SERPINB3, SLPI, SPRR1B, SPRR3, TBC1D8, TMSB10, TSPAN1, VMO1, WFDC2

Column: media-4.xlsx-CD8_T_Cells-Unnamed_6
Genes (84): ACAP1, ACTB, ACTG1, AHNAK, AKAP13, AKNA, ARHGAP30, ARHGEF1, ARL4C, ATM, B2M, BTG1, CFLAR, CHD3, CYFIP2, DDX17, DDX3X, DDX5, DIAPH1, DNAJB1, DUSP1, DYNC1H1, EEF2, FLNA, FYB1, GLG1, GNAS, HERC1, HLA-A, HLA-B, HLA-C, HLA-E, HLA-F, HSP90AA1, HSP90AB1, HSPA1A, HSPA1B, HSPA8, HUWE1, IGF2R, ITGA4, ITGAL, ITGB2, JAML, KMT2A, LCP2, MACF1, MSN, MYCBP2, MYH9, MYO9B, NACA, NFATC3, NLRC5, NOP53, PRRC2C, PTPRC, RBL2, RBM39, RBM5, RESF1, RNF213, SLA, SMG1, SNRNP200, SORL1, SPN, SPOCK2, SPTAN1, SRRM2, SUN2, SYNE1, SYNE2, TAGAP, TCF25, TLN1, TMBIM6, TMC6, TMC8, TNF, TPT1, TXNIP, UBC, ZC3HAV1

Column: media-4.xlsx-VEGFA_high_Squmous_Cells-Unnamed_6
Genes (15): AKAP9, APP, ARHGAP5, ATP1B1, GLS, IFI27, IFI6, IFIT1, IFIT3, IFITM3, ISG15, RNF19A, TIMP3, TYMP, XAF1

Column: media-3.xlsx-Basal_Cells-Unnamed_6
Caption: both high-level “coarse” cell types, and “detailed” cell subsets (Figure 3A, Supplementary Figure 4A, **Supplementary Tables 2**)
Genes (31): CCNL1, CDKN1A, CLDN4, COL7A1, DDIT3, EGR1, EMP1, GADD45A, GADD45B, HERPUD1, HLA-E, HSPA5, HSPH1, IFI27, IFI6, INSIG1, JUND, KLF6, KRT15, KRT6A, MAFF, MCL1, MYLIP, RAB11FIP1, SERTAD1, SLC25A25, TACSTD2, TXNRD1, UBC, VMO1, ZFP36
